Paper: PMC10654640
Gene lists read by software from the paper's tables and supplementary files (Rummagene). Names were converted to human gene symbols, whatever the organism studied; row order is not kept.

Column: fonc-13-1278282.nxml--Symbol
Caption: helicases are abnormally expressed and play vital roles in the progression of CRC ( **Table 1**)  Cellular distributions, intracellular activities and roles in CRC of the DEAD-box proteinsDDX1DDX2A(EIF4A1)DDX2B (EIF4A2)DDX5DDX17DDX6DDX10DDX21DDX27DDX39BDDX46EIF4A3DDX54DDX56DDX60DDX3XDDX58
Genes (16): DDX21, DDX1, EIF4A1, DDX10, DDX17, DDX39B, DDX5, DDX60, DDX56, EIF4A3, DDX46, DDX54, DDX27, DDX3X, DDX6, RIGI
